Paper: PMC11298923
Source: Rummagene, which extracts columns of genes from supplementary tables. Genes are given as human symbols even where the study used another organism, and not in the table's order.

Column: mmc1.xlsx-DEGs-id
Genes (204): ADAMTS5 ADGRE1 ADRA1B AIF1L AMIGO2 AMN AMZ2 ANP32E AOC3 API5 AQP5 ARLN ARPP19 ASPH ATP1B1 ATP5PF BATF BEX3 BRIX1 C11orf24 C11orf91 C5orf24 CALD1 CALM1 CALM2 CALM3 CAMK2D CAP2 CASQ2 CCDC78 CCL19 CCND1 CDC50A CDK6 CENPB CETN2 CISD3 CLIC4 COL23A1 COX6C CPE CREB3L4 CSRP1 CTNNB1 DENND3 DSTN DUSP3 E2F4 EGR2 EIF1AX EIF4E ENDOD1 EPDR1 F7 FADS3 FAM13B FAM174C FCN1 FERMT2 FGR FUBP1 FYCO1 GOLGB1 GPR4 GPSM3 GULP1 HIF1AN HIPK1 HLA-A HLA-DRB5 HMBS HSPB7 HTATSF1 IARS1 ICAM3 IFITM2 IGLON5 ING5 IPO5 IPO7 IRF7 ISG15 ITGA10 ITGB4 ITPRIPL2 KAT2A KCNA5 KCNAB1 KCNJ2 KCNMA1 KCTD10 KCTD9 KIF1C KPNA4 KRTAP4-12 LAPTM4B LCE1D LGALS9C LILRA1 LPIN3 LPP LSM5 MAGT1 MAP1B MAP2K1 MAP3K11 MAPRE1 MARK4 MCM5 MED13L METTL5 MRFAP1 MSRB3 MX2 MXRA7 MYO1F MYOM1 NCAPH2 NCKAP1 NCSTN NDUFB5 NEO1 NEXN NFASC NSRP1 NSUN6 NUDT8 ODC1 PCMT1 PCOLCE PERP PFN2 PHOSPHO1 PI16 PJA2 PLEKHB2 PPIC PPP1R3C PPP2CB PPP2R2B PRDM6 PREPL PTP4A1 PTPN11 PXN RAC2 RAI14 RAI2 RALGDS RAN RASSF3 RBAK-RBAKDN REXO1 RHOQ RNF11 RNF181 ROCK2 S1PR4 SAR1A SCARF1 SEC23A SERBP1 SH3BGRL SKA2 SKP1 SLC52A1 SMAD9 SPCS2 SPECC1L SRP9 SSB SSBP4 STARD3 STC1 STK24 STPG3 STT3B STXBP1 TARS1 TIMM8B TM9SF3 TMEM245 TOM1L2 TOR1AIP1 TRIM44 TSPAN8 TSPOAP1 TTC3 TUBA1A TUBA1B UBE2E1 UBE2V1 UBE2W UBL3 UBR1 UBXN4 UCHL1 VAPA YBX1 YWHAB ZDBF2 ZNF106 ZNF418 ZSWIM6
